Source: Rummagene, which extracts columns of genes from supplementary tables. Genes are given as human symbols even where the study used another organism, and not in the table's order.

Genes (5): YWHAQ PCYOX1 LOC102723407 STIP1 ABI3BP
Column: 41598_2025_91511_MOESM1_ESM.docx-4-Table_S5_Proportion_of_0-values_for_tendon_biopsy-derived_DEPs

Genes (9): COMP FLNA COL18A1 CTSB CAP1 COL6A3 B2M HSPA8 CLU
Column: 41598_2025_91511_MOESM1_ESM.docx-6-Table_S7_Table_of_odds_ratios_95_confidence_intervals_and_p-values_for_non-significant_microdialysate-DEPs_for_DVT_at_2_weeks

Genes (683): HPR EPX LDHA RPN1 MNDA EHD2 MYL12A MYL1 TWF2 SERPING1 SLC2A1 LOX APOM ACAT1 PLEC HBG2 H2AC21 CFHR3 CHD8 VAT1 CST7 BLVRA H2AJ A2M HLA-C H2AC7 AZU1 CKB PSMD9 PLG MFAP2 ELANE ADH1C FGB RPS19 CAPZA1 LGALS1 PCYOX1 UBE2L3 LDHB TLN1 SRPX2 CILP B2M HSP90B1 AHCY SEC61A1 CD14 RAP1B GSN APOC1 TMSB4X C8G MYO1C C1R ITIH4 SLC25A6 HNRNPH1 GOT2 LGALS3 GNB1 ARPC5 H2BC18 ARPC1B CPN2 HSPB1 P4HB RIMKLB CAPNS1 MPO PCMT1 TMPO G6PD RPL18 MMP10 ANGPTL1 CYBB EIF6 CRYAB CFHR2 MTCL3 C5 LCP1 RPS18 ITGB3 HNRNPC EPB41 CFL1 PRPS2 TPD52L2 UROD HNRNPK H2BC9 NUCLEOLIN TCP1 GSTP1 SLC2A3 YWHAH DDTL THBS4 PKM SET GNB2 AOC3 H2AC25 ARF4 ARF3 RPL5 TUBB CAT C1QB AZGP1 FTL ANG CCT2 PGLYRP2 ALDH9A1 EIF2S3 HNRNPM ADH1A ALDH2 RPLP1 RAB35 CA1 C8A GAPDHS ATP5F1B HSPA8 ANPEP CLU ADH1B CYC1 C1QC LAMB2 SERPINH1 PSMB1 TPM4 CCT7 DDT BGN RAN CCT4 COL4A1 PSMA3 EFEMP1 CD59 NEFH ITGB2 MMP9 COL6A2 NID2 CNN2 HAGH VWF PRDX4 CLIC4 H2AC12 MYO1G H1-4 HRG EIF5A APOB PCBP4 RAB10 FSCN1 GMPR ARF1 ITGB1 INA GSTO1 UQCRH ATP5F1A TPT1 DEFA3 SERPINA6 CLEC3B CAPZB AK1 GCA SPTA1 ERCC1 RAB18 ERP44 FABP4 PKLR APBB3 MYL11 UQCRC1 ENO2 APOA4 CFHR4 CANX ACTR1A H2BC5 MYL2 LRG1 HSPG2 SOD1 RPS12 HLA-B TUBA1A HSP90AA1 GFUS ALDOA LOC102723407 NGEF HBG1 MYH9 HLA-A TUBA4A ARHGDIB COMP PSME2 MDH2 HDGF FN1 F13B MYOC CILP2 ANXA2 S100A4 PSMD1 F2 CKAP4 ALAD MFAP4 ST13 PON1 IL17D MSN CCT5 ANK1 TGM2 THBS3 HP HAPLN3 FBLN2 ARPC2 CAMP LTF C1QBP F12 COL15A1 ASPN RTN4 CD44 CFH CLTC DCN THBS2 FKBP1A TNC HPX HSPA5 COL1A2 C4BPA PARK7 MANF RAP1A HMGB2 LPA PPBP MIF FHL1 SAR1A PAK3 CCT8 APOC2 ANXA6 ACTN2 F13A1 ITGA2B CORO1A CRTAC1 LTBP1 RABL6 FABP5 HNRNPA2B1 FERMT3 SERPINA3 APOA1 MYH2 PSMD7 APEH PCOLCE C3 RPLP0 COL12A1 TGFBI ANGPTL7 NT5E SPTB GLUD1 FGA RHOC CKMT2 COL6A3 KRT1 MYL9 COL3A1 C1QA RNASE3 VIM ITIH1 PGK1 HBZ SIRT3 APCS PAK2 RPL7 GLUL PTGES3 SYNCRIP PRPH ARPC3 PRPS1 SSB GDI1 NEDD8 PSMB4 S100A6 HINT1 AMBP GP9 THY1 SOD3 RNH1 H2BC14 HK3 RSU1 S100A9 ANXA3 YWHAZ RAB7A ABI3BP HSPA2 POSTN PRDX6 PF4 PPIA TPI1 RPS4X ITIH2 PLEK RAC2 GCLC VTN TNRC6A APOD TAGLN WDR1 HSP90AB1 TF COL14A1 TXN GPI TUBA3E CAPN1 BPI SERBP1 GDI2 PAK1 SERPINA4 STOM DDI2 BANF1 H1-1 C9 PSMD14 GSTT1 ABCE1 PFN1 OSTF1 CCDC17 MMP2 LYZ PGLS C1RL GYPA HBD MYL4 SH3BGRL3 AEBP1 PLS3 DDX5 PGAM2 TMT1A CAP1 CFB EPB41L3 PRDX1 ECHS1 IGLL5 OGN IDH2 PF4V1 PADI4 HNRNPD H2AC20 MYL6B PFAS PDLIM1 SLC4A3 DES NBEAL2 ACTN4 H1-3 APEX1 RPLP2 CFL2 COL2A1 ATP6V1A UGDH HSPA9 SLC25A4 USP14 MATN2 RHAG CFHR1 H1-5 HMGB1 FMOD PITHD1 COL7A1 EEF1A1 LAMC1 FBLN1 GCGR TALDO1 ALDOB CALR F9 APOL1 MYH1 DCUN1D1 RBP4 ECM1 CAST GYG1 TAGLN2 PRELP NAP1L1 LCN2 ORM2 ACTR1B CTSB MCTP2 DSTN ESD LMAN1 GPX3 SPARC VCAN H2BC15 PLS1 CDC42 CD81 KNG1 FGG ANXA4 PYGL C8B S100A12 HBB SERPINA1 CFHR5 APOC3 CD5L ANP32A C1S SERPINF1 FTH1 DPYSL3 LTA4H APOH GNA12 UBA1 NAPA VCL FBN2 PAICS ACTBL2 GUK1 CAPG EZR ACTA1 ANGPTL2 SLC4A1 PGLYRP1 ENDOD1 PPP1CB MYO7A TPM1 ALDH1A1 GNB4 PROS1 MXRA5 HSPD1 ACTC1 RPS3A VCP RPS5 DPYSL2 ANXA11 CCS RPL30 DPT PLIN4 DDX17 C7 TPP2 SPAG5 GAPDH GRHPR CFP H2BC13 PEPD LTBP2 BPGM APOA2 TUBB4B PRDX3 SERPIND1 A1BG CACNA2D3 GPX1 PPP2R1A PDCD6IP SNCA HNRNPL H2AZ2 MYO1F PNP ANXA7 PZP VASP TUBB2A COL1A1 RETN GNA13 ITGA5 STIP1 EEF1G MYL6 NCF2 ARHGAP1 PSAP MMP3 TPM3 CASQ1 KANK2 SYNE1 ARG1 RHOB C6 PGAM4 YWHAQ TKT TPM2 MAP1LC3C H2AC6 CTSG ACTR2 PYGB SERPINF2 PDIA3 HNRNPR HAPLN1 SLC25A5 MYH10 ORM1 LMNA STOML3 F11 HBM H2BC12 APOE DNAH9 NPM1 FBN1 SAA4 FLOT1 HSPA1L ITIH3 TRAP1 IWS1 H2BC26 RPL12 CD9 CP HTRA1 NME1 HNRNPU XPO1 SLC2A14 RPS10 ULK3 EIF5AL1 ANKRD20A1 RHOA CUTA CA2 MYL3 PGD RPL27A HPRT1 CAPN2 EEF1A2 ENO1 MYH6 ILK XRCC5 ANXA1 HABP2 MYH7 IFI30 AGT EIF5A2 LAP3 EEF2 IQGAP1 PPP2R1B SERPINB1 IGFBP3 KLKB1 ACTN1 MPP1 HTT DBNL CPB2 TNMD PSMA5 CLTCL1 THBS1 LUM FLNA CAND1 PSMC2 ANXA5 H2AZ1 BLVRB H1-6 CLIC1 H1-2 SELENBP1 ANP32B RDX MAPRE1 ACTN3 CDH13 MDH1 S100A11 H2AX PRDX2 RPS3 CFD PADI2 FNDC1 AHNAK GNAI2 S100A8 COL6A1 PEBP1 PGM2 COX6B1 SERPINC1 AFM EPB42 ITGAM TTR RPSA SSC5D CFI RPS2 ALDOC TIMP1 CCT6A PRTN3 MYH11 SPTBN1 KIF5A HBQ1 CHCHD2
Column: 41598_2025_91511_MOESM3_ESM.xlsx-Original-Gene_Symbol; 41598_2025_91511_MOESM3_ESM.xlsx-ABCD-Gene_Symbol

Paper: PMC11873306
